Gene lists read by software from the paper's tables and supplementary files (Rummagene). Names were converted to human gene symbols, whatever the organism studied; row order is not kept.

Genes (8): CDC20, COPA, DDX46, FBXO4, PA2G4, PCNA, RNF115, SNU13
Column: CMMM2022-3993509.nxml--Gene_symbol
Caption: PCNA (degree = 23). The detailed information regarding the hub genes is shown in **Table 1**  The hub genes with higher degrees of PPI network of OSASDDX46RNF115COPAFBXO4PA2G4NHP2L1CDC20PCNA

Paper: PMC8817882
